Paper: PMC8870354
Gene lists read by software from the paper's tables and supplementary files (Rummagene). Names were converted to human gene symbols, whatever the organism studied; row order is not kept.

Column: cells-11-00632.nxml--TMD_Fold
Caption: indirectly linked to multidrug resistance in liver, kidney, pancreas, and other types of cancer (**Table 1**)  ATP-binding cassette ABC efflux pumps involved in enhanced drug efflux and reduced drug uptake stratified according to their TMD foldsType IVABCB5ABCB8ABCCABCC2ABCC3ABCC4ABCC5ABCC6ABCC10ABCC11ABCC12Type VABCAABCA8-
Genes (12): ABCC1, ABCB8, ABCC4, ABCC6, ABCC3, ABCC11, ABCC5, ABCC2, ABCA8, ABCC10, ABCB5, ABCC12
